Paper: PMC11618882
Gene lists read by software from the paper's tables and supplementary files (Rummagene). Names were converted to human gene symbols, whatever the organism studied; row order is not kept.

Column: DataSheet3.pdf-0-SAMD9L
Genes (20): HERC5, OAS3, PARP14, TRIM22, IFI6, DDX60, IFI44, ZBP1, PARP9, STAT2, EIF2AK2, RNF213, IFIH1, IFI44L, OAS1, XAF1, RTP4, OAS2, XRN1, BATF2

Column: DataSheet3.pdf-1-TAPBP
Genes (17): BST2, C1GALT1, SMARCD3, SLK, POMP, POLB, STN1, EIF4E3, FAM241A, GPR65, IFI16, LGALS8, GSTO1, IFITM3, ZNF438, FAM111A, CASP4

Column: DataSheet3.pdf-1-NDC80
Genes (16): BUB1, DEPDC1B, GINS2, PTTG1, SPAG5, CDC20, KIF11, TXNDC5, HMMR, DLGAP5, JCHAIN, CENPU, MKI67, MYBL2, HJURP, STMN1

Column: DataSheet3.pdf-2-KREMEN1
Genes (18): OSM, IL16, WSB1, SNX3, PFKFB3, CHMP5, RBCK1, PHTF1, MICU1, HDAC4, MVP, PDK3, TNFSF10, LHX6, TPP1, BAZ1A, LMNB1, IRF7

Column: DataSheet3.pdf-2-CEP97
Genes (16): PCGF5, TARM1, H2BC9, FKBP11, PATL1, PRRG4, ITM2C, CEACAM6, WLS, GPRC5D, SLA2, SPARC, CHMP1B, PLAAT2, IRF4, H2BC7
